Paper: PMC9974261
Gene lists read by software from the paper's tables and supplementary files (Rummagene). Names were converted to human gene symbols, whatever the organism studied; row order is not kept.

Column: 2264030.f1.docx-0-Genes
Caption: Table S1: primers used for RT-PCR. Figure S1: ALDH2 activation or inhibition does not affect normal kidney morphology and function. WT mice were treated with drugs only. (A) H&E staining showed renal tubule epithelial cell injury and red blood cell deposition. Scale bar: 200 μm, 50 μm. n = 3/group. (B) Paller score was performed using a semiquantitative damage assessment of renal tubular epithelial cells for each sample. n = 3/group. (c) Serum creatinine (SCr) were measured after the medication is processed. n = 3/group. (d) Kidney lysates from WT mice after medical preconditioning were subjected to enzyme assay for ALDH2. n = 3  Click here for additional data file
Genes (10): IL10, JUN, ALDH2, IL17A, CCL2, IL17C, IL17B, IL17F, GAPDH, IL17D
